Paper: PMC12078921
Gene lists read by software from the paper's tables and supplementary files (Rummagene). Names were converted to human gene symbols, whatever the organism studied; row order is not kept.

Column: 12672_2025_2596_MOESM1_ESM.docx-1-Antigen
Genes (26): IL3RA, CTLA4, CCR7, PDCD1, CD38, B3GAT1, CD28, CXCR5, IL7R, PTPRC, KLRB1, PTGDR2, CCR4, CXCR3, CCR6, ITGAM, CD8A, CD163, TLR4, CD86, ICOS, CD14, CD4, CD19, NCAM1, CD27

Column: 12672_2025_2596_MOESM1_ESM.docx-2-Antigen
Genes (16): CD63, CXCR4, GP9, CXCR3, SELL, LAMP1, TLR4, PECAM1, CD9, CD36, ITGA2B, CD40LG, TLR2, ITGB3, CD40, ITGB1
